Paper: PMC5268819
Source: Rummagene, which extracts columns of genes from supplementary tables. Genes are given as human symbols even where the study used another organism, and not in the table's order.

Column: v1.xml-Tab_1-Receptor
Genes (15): P2RX2 P2RX3 P2RY14 P2RY2 P2RX7 P2RX4 P2RX6 P2RY4 P2RY6 P2RY13 P2RY1 P2RX1 P2RY12 P2RX5 P2RY11
